Source: Rummagene, which extracts columns of genes from supplementary tables. Genes are given as human symbols even where the study used another organism, and not in the table's order.

Genes (145): ADAM10, ADCY3, ADORA2A, AFP, AGRN, APEX1, APLN, APLP2, APOA4, APOE, APP, ARG1, ARHGDIA, ATN1, ATP1A2, BAIAP2, BDNF, BMAL1, BSCL2, C1QL1, CACNG8, CAMK2A, CAV1, CD93, CELSR3, CHMP2B, CHRM1, CLSTN1, COMT, CPEB3, CPEB4, CREB3, CREBBP, CREM, CRY1, CRY2, DGCR8, DHPS, DKK1, DLG3, DOCK3, DRD2, EGR1, EIF4EBP2, EIF5A, ELK1, EOMES, EPM2A, FBXO2, FEZF2, FGF2, FGFR1, FMR1, FYN, GABBR2, GADD45G, GAST, GCG, GH1, GNAO1, GNAQ, GNAS, GRIA2, GRIN1, GRM3, HAP1, HCRT, HDAC4, HDC, HTT, ID2, IL11RA, IL16, IL18, JAKMIP1, KALRN, KAT2B, KCNJ2, LAMA4, LAMB1, LGMN, MAG, MAPK1, MAPK3, MAPK8IP1, MAPT, MECP2, MEF2C, MKNK1, MME, MNT, NAB2, NEURL1, NFASC, NFKB1, NGFR, NR2F1, NR3C1, NTS, OPRK1, PDE6B, POU4F3, PPARA, PRKAR2B, PSEN1, PTGER1, PTGS2, PTPN1, RELA, RELN, RTN4, SATB2, SCN1B, SCN7A, SCP2, SEMA5A, SETDB1, SGK1, SIN3B, SIRT1, SLC12A5, SLC17A6, SLC30A3, SLITRK5, SMAD5, SNAI1, SNCA, SOD1, SOX17, SPRY1, SPRY2, SSTR2, TACR1, TBR1, TCF7L2, TGFB1, TH, THRA, TNC, TOR1A, TRPV4, TSHZ3, UCN, USP8, VEGFD
Column: jci-132-149371-s146.xlsx-Sheet0-Supplementary_table_4_Comparison_analysis_of_upstream_regulators_affected_by_cafeine_treatment_in_acetylated_H3K9_K14_and_acetylated_H3K27_datasets
Caption: Supplemental table 4

Genes (77): ABCA1, ADAM10, ADCYAP1, ADORA2A, AHR, APC, APOE, APP, ATXN1, BDNF, BMP7, CREBBP, CREM, CSF3, CTNNB1, DGCR8, DLGAP1, EGR1, EGR3, EOMES, FBXO2, FEZF2, FMR1, FOXM1, FYN, GLI1, GRIN3A, HDAC4, HTT, IFNG, IGF1, IL18, IL4R, ITGB1, KAT2A, KRIT1, MAPT, MECP2, MKNK1, MYCN, MYOC, NCOA2, NFASC, NOTCH1, NR3C1, OGT, PAK4, PDCD10, PIAS1, PKM, PMP22, POU4F1, PPP4R3A, PSEN1, QKI, RAC1, RHBDF1, RTN4, S100A8, S100A9, SATB2, SHH, SKI, SLITRK5, SNAI1, SNCA, SOX17, SOX2, SPRY1, SPRY2, TCF20, TCF7L2, TGFB1, TGFBR2, TNFRSF1B, TSHZ3, ZEB2
Column: jci-132-149371-s149.xlsx-Sheet0-Supplementary_Table_7_Upstream_regulators_of_depleted_H3K27ac_regions_from_ChIP-seq_and_CUT_Tag_experiments_in_bulk_hippocampus
Caption: Supplemental table 7

Paper: PMC9197525
